Paper: PMC8116444
Gene lists read by software from the paper's tables and supplementary files (Rummagene). Names were converted to human gene symbols, whatever the organism studied; row order is not kept.

Column: 10044_2021_Article_985.nxml--F
Caption: In Eq. (1**5**)  Multimodal benchmark functionsF8F9F10F11F12F13
Genes (5): F12, F9, F8, F11, F10
